Paper: PMC12555059
Source: Rummagene, which extracts columns of genes from supplementary tables. Genes are given as human symbols even where the study used another organism, and not in the table's order.

Column: v2.xml-Table_2-Unnamed_0
Genes (33): THBS2, NCAN, RSPO1, ADA2, HSPA13, QSOX1, EGFR, CCL23, MMP12, PTPRD, FCMR, CAPG, GDF15, WFDC2, CDCP1, GCHFR, SFTPB, TREM2, CLIC3, RSPO4, TMX3, EPHB2, SCRIB, PAPPA, CELA1, TNFSF13B, SFTPD, C7, CXCL13, KHSRP, TIMD4, IGFBP7, TIMP1

Column: v2.xml-Table_3-Protein
Genes (6): GCHFR, SFTPB, CDCP1, WFDC2, GDF15, JAML
